Paper: PMC6951445
Gene lists read by software from the paper's tables and supplementary files (Rummagene). Names were converted to human gene symbols, whatever the organism studied; row order is not kept.

Column: v1.xml-Table_3-Target_gene
Genes (5): DUSP6, NFKB2, RELB, TXN, TXNRD1
